Gene lists read by software from the paper's tables and supplementary files (Rummagene). Names were converted to human gene symbols, whatever the organism studied; row order is not kept.

Genes (103): PRMT2, FLCN, DUSP11, NAALAD2, PMPCA, GLS, WWP2, GIT2, ZFHX4, NSD1, TRIM4, GLIS3, SUPT16H, TCAIM, ABCC5, BCL2, SERAC1, IL1RAP, IP6K2, SNRPB, MAX, MAP1B, POLR1D, HERC4, ZC3HAV1, GOSR2, BCCIP, KCNMA1, SREK1, CWC27, ZEB2, MLLT10, ZNF655, RGMB, PHF20L1, CNTLN, SLC30A5, SCP2, MARK1, IKBIP, DBF4B, TRAPPC13, AGAP3, USP15, ADAMTSL4, KNL1, ENSA, GABPB1, ATF7, MAEA, PTPRJ, SYNCRIP, PHF12, CNOT1, MAP3K20, PTPRK, ZBTB1, CDKAL1, STXBP4, MRPL43, INTS6, GPR107, NECTIN2, PCDH7, PDXK, KMT5B, SCAF11, TAF9, PLEKHA5, TMEM87A, USP47, KIF1B, DTNA, MBD1, TAF5L, CHM, ILF3, FAHD1, PDCD6, TRIOBP, NTPCR, SSU72, MYO10, WTAP, PRDM5, DONSON, RREB1, NUP58, PPP2R5C, GPATCH2, RAD51C, ANKRD11, DST, CTSC, SOS2, TLN2, ASCC3, NRP1, NSD2, MAP4, TMPO, KIF13A, DPYD
Column: mmc2.xlsx-Sheet1-Symbol
Caption: Interestingly, alternative last exon (ALE) splicing was the most frequent UV-induced event (Figure 2A; **Table S2**)  Table S2. List of Alternative Last Exon Splicing Events, Related to Figure 2This table shows the all UV-regulated Alternative Last Exon (ALE) splicing events. The time after UV, event name, gene name, TSS coordinate, and terminal exon coordinates for the ALE isoforms are shown. The “Exon 2 downstream of Exon 1” column designates if exon 2 corresponds to the long isoform (1) or short isoform (-1). The short isoform mean percent spliced in (PSI) values, delta PSI, and Bayes factor for each replicate and the average across both biological replicates is shown

Genes (267): DEK, KDM2A, SMC4, ZNF217, RTN3, NECTIN2, CALD1, RCC1, DDX39B, MYL6, RPL17-C18orf32, NASP, CSNK1D, RPS24, TCAIM, PCNP, ZNF638, JMJD6, POLR2G, SCP2, TMPO, YLPM1, MRPL43, PPP4R3A, CNTLN, HNRNPC, CWC27, TRA2A, GEMIN6, PJA1, SPTAN1, MCM3, DLC1, BAG4, NTPCR, PIMREG, ATP5MK, PLEKHA5, SLMAP, RPS9, SUPT20H, DEDD2, KIF23, ALYREF, DONSON, TMEM70, SAAL1, NTMT1, GLIS3, PTPRA, POLR1D, GPR107, FAM149B1, HNRNPH1, ADAMTSL4, VARS1, TSPAN31, EXOC1, TMEM43, SYNCRIP, NXF1, RLIG1, CHM, MAEA, CERS5, FN1, SSU72, PHF12, HMGN1, PIGA, RAB5IF, TAF9, ZC3HAV1, WDR77, BTG3, ABCC5, KCNMA1, CALU, TRIM16, FAT3, MAPKAPK2, GIT2, NAALAD2, SPECC1, PCDH7, EIF4G2, CNOT12, ZBTB1, RPLP0, SF3B3, MAP4, SRP19, ZNF263, NRN1L, PPP2R5C, ASCC3, SREK1, ARPP19, NUP62, AGAP3, ARHGAP17, CHD3, NGLY1, MRPL55, SBF2, RNPS1, PHF20L1, BOD1L1, MBD1, CDV3, CEP57, TRA2B, BCL2, KMT5B, PTPRK, MAP1B, PDCD6, WWP2, RREB1, EMC6, STXBP4, ARRDC1, RPL22L1, CCNL1, IP6K2, DTYMK, SCAF11, EIF4A2, ACIN1, SON, SLFN11, DNHD1, PRDM5, DTNA, MCOLN3, KIFC1, RPS13, NSD1, OGT, PMPCA, FAHD1, DDX5, PALLD, SDC2, MRPL11, OS9, SNU13, IGFN1, ATF7, TM9SF1, MAP7D1, RBIS, ACAA1, TRIOBP, ANKRD11, HYCC1, SERAC1, MYO10, BRD2, EEF1B2, TRIM4, DBF4B, MARK1, DPYD, CDKAL1, PET117, PDXK, BCCIP, KIF13A, PINX1, RPS12, NIN, ZEB2, HERC4, SUPT16H, GNL2, TBX3, USP15, SRSF7, SRSF4, PABPC4, NRP1, CTSC, ATP5MF-PTCD1, PSMD6, INTS6, TBC1D23, ENSA, RGMB, GSTP1, MAP3K20, ZFHX4, IVNS1ABP, TAF5L, NR2F2, SUMO2, SRSF3, NSD2, PTPRJ, DDX17, RAD51C, CDCA7, DHX9, FLNA, IL1RAP, C1orf52, UBE2I, CLSTN1, PRMT2, TMEM11, SMARCA1, GLS, FADS3, RBBP6, DST, RBL1, GABPB1, MAX, MED15, CCDC50, TCF19, GPATCH2, SRSF11, PFN2, TLN2, WTAP, RPL6, AP1G2, SLC35A2, TMEM87A, MLLT10, TBC1D14, DUSP11, ADD3, DEPDC1, UBR4, SOS2, MBNL1, UAP1, SNRPB, KLHL21, SRRM1, TSC22D1, CNOT1, SRSF2, FLCN, TRAPPC13, WRAP73, PRRC2A, ILF3, KNL1, IKBIP, RO60, SLC30A5, MRM2, ACAD8, ZNF655, FDPS, KIF1B, GOSR2, USP47, NUP58, UBP1, HNRNPD, PIEZO1, RBM3, LSM1
Column: mmc1.xlsx-Sheet1-Gene_Symbol
Caption: either 8 or 24 hr after UV irradiation in both biological replicates (Figure 2A; **Table S1**)  Table S1. List of UV-Induced Alternative Splicing Events, Related to Figure 2Table shows the time at which the event was detected, gene symbol, splicing event identification and the average splicing index. The average splicing index (SI) for the two biological replicates (as described in the STAR Methods) is shown as a measure of effect size

Genes (28): SON, USP47, USP15, NTPCR, TMPO, TRAPPC13, MAX, DST, KIF1B, SNRPB, KIF13A, PDCD6, RREB1, ZEB2, ZC3HAV1, SOS2, ASCC3, SCAF11, CNOT1, INTS6, ILF3, PMPCA, SYNCRIP, DTNA, DDX39B, ZNF655, HERC4, SUPT16H
Column: mmc3.xlsx-Sheet2-Gene_name
Caption: Kolmogorov-Smirnoff test, with 28 of the 84 genes being among the 15% highest scorers (**Table S3**)  Table S3. UV-Induced ALE Short Events that Were Also Identified in the Transcription-Related DNA Damage Response Candidate Gene Database BioLogic, Related to Figure 2Table shows the RNAi screen high and low transcription z scores, RNAPII-IP, CSB-IP, CSB-IP + proteasome inhibitor MG132, chromatin proteome and chromatin proteome + MG132 SILAC z scores for ALE Short genes identified in the BioLogic database. Positive SILAC z scores indicate increased interaction with RNAPII/CSB or increased association with chromatin after UV treatment, whereas negative SILAC z scores indicate a loss of interaction or chromatin association. The overall BioLogic Score is also shown. See Boeing et al. (2015) for full experimental details. N/A indicates the protein was not identified in the mass spec experiment

Paper: PMC5332558
